Source: Rummagene, which extracts columns of genes from supplementary tables. Genes are given as human symbols even where the study used another organism, and not in the table's order.

Genes (10): TNFRSF1A, SOX2, PROM1, WNT7B, IL6, TNFSF10, TNFRSF1B, POU5F1, STAT3, HPRT1
Column: 12885_2021_Article_8237.nxml--Gene
Caption: Expression analysis of mRNA for genes listed in Table **1**  List of primers used for RT-qPCRTNFaRTTNFR1TNFR2TRAILIL6CD133NestinOCT4SOX2WNT7BSTAT3HPRT1

Paper: PMC8101174
